Paper: PMC13724369
Source: Rummagene, which extracts columns of genes from supplementary tables. Genes are given as human symbols even where the study used another organism, and not in the table's order.

Column: Table2.xlsx-Table_S2_CH_Target-BSVD1
Genes (1527): WNT1 IFNA2 RAD54L MAPK9 WT1 ACTA2 IVD H1-1 DNMT3B P2RX2 B3GAT3 PITPNM3 HSPB8 CDH5 MGP SPTBN1 EDNRB CST2 COX4I2 EGLN3 TNXB JAK1 PANX1 AP4E1 CCND1 ATP1A2 CST4 SDHAF3 ZFYVE16 COLGALT1 DDAH2 WAS COL5A3 ADIPOR1 PADI2 MON1B TNFAIP3 ALDOB MMEL1 DLL3 ZFP30 CTSB NLRP12 TXNDC16 SSTR1 RECQL4 NCSTN MERTK PGGHG ZNF607 NLRP1 STAMBP PRRT2 PLIN2 FMOD CACNA1H ABCC3 ADIPOQ VCAM1 BRAF MXD1 SORCS2 SLC17A5 CDAN1 POMGNT2 PSMB4 SCRN1 ALDH1L1 PRDM5 TAFA4 CDH1 CDC42 STRIP2 ADRB2 TBX22 GOLGA2 RAD51 GSS VEGFA GNE BLVRB DYNLT2B CPB2 FGF21 FOSL2 PLAU CALCB SPP1 CHGA MAPK3 CLDN5 PRNP MANF F7 MME OGN LLGL2 FOLR1 YWHAZ VHL NRGN ROS1 ITGB3 CERCAM ATRIP PLCG1 GDNF CD163 ABCC8 HSPB6 FUS AGRN BMPR2 EDN1 TIMP3 CLDND1 DNAJC3 MUTYH SFTPD FUT2 PDGFRA CSTL1 ALPL CEACAM3 CCM2L SBF1 ITGB8 STAT3 MN1 TAPT1 ATP6V1A SNX17 SST GLA ATF6 CREB1 ITGA2B CNTF MSX2 PON2 B3GALT6 GAL PICALM FKBP10 ATM RNF213 TAF8 CCNB1 PHEX NSD1 SYN3 OSMR SNCA TMEM233 CD44 F13B FOXC2 HCRTR1 CDKN2B APOB FASLG FGF8 AEBP1 PCK1 NTF4 LZTR1 JAK2 ADA RAMP2 CLCN7 BMP3 MCM7 FOXO3 PLOD3 IGFBP7 VOPP1 SLC6A8 EPOR KDELR2 ALOX5AP ECE2 P3H4 THSD1 AGT PRRG3 NDE1 FGF3 TBX18 ALPP APOC1 KERA SMTN LCN2 MESD PCSK2 CDH2 XRCC1 TRAPPC9 PLG SEC24A MBP ERCC2 ALCAM S100A5 CST6 CST8 PIGA CSF1R HEG1 FCGR2C IFT81 COL12A1 CCL18 LARGE2 BSG SPTBN5 MAPK14 STK24 F12 LEP COL1A2 MYBPC3 ATP10A BCL2L1 PPARD GAP43 CKB AGTR1 ADM KMT2D UCN IFRD1 FGF6 CHGB PTPRF KANK1 GJB2 PRKCQ PCSK1 PIK3CA MAP2 F2RL1 TUBB ALDOA DTX3L MMRN1 FGB B4GALT7 HLF TRIM8 ARNT RHOA CYP11B2 SPHK1 HPX PHLDB1 GPR160 ACP5 CTBP1 OCLN ZPLD1 GP1BA CST1 ADH1B BACE2 CTNNB1 PIK3C2A IKBKG IFNA1 MYO7B DRD2 ZNF469 FASN TPPP3 LARP6 CR1 DLX3 FCGR1A COL4A1 PIEZO1 NRAS CSTB SSTR4 MTOR SLC11A2 COL8A2 HDAC6 LRP5 ENG SMO APOE COL4A5 AQP4 CCDC134 F8 HSD17B10 SEMA3F TP53TG5 ABCB7 ADORA2A TGFBR1 COL5A2 ABCG2 HTRA1 DBH A2M CLEC16A TTC5 ZBTB46 NGFR DLX5 KCNK18 IL1B TAF4 UTS2 MTRR HEY1 RHD PTPRC HCRTR2 ASCL1 KHSRP CDK5 PYGB CASP3 VIPR2 ABL1 ABCC1 LYZ LDHC F10 G6PD DOK5 TET2 FGA ARL6IP6 MKI67 DUSP4 HMGCR LOXL3 ITGAM MIA2 GATA1 EPRS1 DIP2C ELMO2 RBM10 SOX10 MC2R PLIN1 SLC25A38 NGF USH1C PTGDS CCR2 DCHS1 DNMT1 UGGT2 COL23A1 FABP2 TRAPPC2 YWHAQ VHLL AARS2 SLC6A3 ANGPT1 STK25 SOCS3 FGF2 DTX3 EPAS1 NFAT5 RPH3A WNK3 COL2A1 AMELX FTL VKORC1L1 RIPOR1 MLLT3 CRP BCS1L NBAS TREM2 FDPS COX5B TENT5A PEX1 MGMT WNT16 HGF NLRP3 KRT7 UHRF1 CREB3L1 BMPR1B ICAM3 SLC12A5 HCRT SERPINC1 COL1A1 NOTCH3 HBG2 TTR ETV6 USP20 SAMD9 ELOC CLU GSN TMEM107 LRP1 DOCK8 RIT1 OXT GOLPH3 MAX THBD STRN ENAM MAOA FLNB MSH2 CXCL10 KCNK3 BTRC CD46 PRKCD NCEH1 BACE1 PMS2 DNMT3A SLC18A3 VEGFC MAML2 GORAB PLA2G3 YAP1 CTSL GRP MYC CETP RUVBL2 KCNK17 PCNT DES MAML3 DLL4 P3H2 SLC66A2 CDX2 IFNE FANCD2 NEFL ERVW-1 PRKCH SLC25A11 CLCN5 MAPK1 USP18 PHF1 EFNB2 PROZ MAP1LC3B STX1A NOTCH2NLA QPCT TSC2 IL23R PTH1R CFI CHUK MEN1 BMP4 F3 ICAM1 FSTL1 NTS RHOD CD19 CACNA1B RAP1B HADHA CD34 LIPC KIF1B C4B MAPKBP1 RB1 BPGM S100A1 SLC12A2 TGM2 GATM NOTCH2 WNT4 NPIPA2 ADGRA2 ACAN LMOD2 BNIP3 FGF4 PRL IL1A WNT10B FGFR2 ATIC P4HA2 GLMN PSMA4 CYBA CCNA2 CDKN3 IAPP CEBPA MTHFR APOA2 RASA2 KDR PLCB4 TP73 JAG2 MAPKAP1 NR3C1 SCUBE2 SERPINH1 CFB SRRT TNFSF11 THBS2 MIA3 FLT3LG VKORC1 FLI1 CD177 FAT4 SMTNL1 DCLRE1C SLC25A44 GSR ALOX5 RDX SDHAF1 GDF5 SDHA HIF3A LRPAP1 STAT5B KRIT1 TCF25 FGF23 KIF11 BICRA GGPS1 SERPINI1 PSEN1 MYCN ROR2 CLEC5A BAD PF4V1 SLC39A13 CARD14 CCL4 CCNH NDP ABCC5 ADAMTS13 KLF2 NRP1 CST7 SERPINE1 SLC5A6 HMOX2 ALK EFEMP2 BAG1 CSF3 IRF5 LAMA3 OLR1 NAGLU GRB2 MCC ARIH1 RPS6KB1 NF2 HBA2 GFRA1 SNAP25 JPH3 SQSTM1 WNT3A GADD45A SCG2 SUSD5 MOB4 ELAVL1 FCGRT ITM2B ATL1 STRIP1 CRH FGFR3 LGR4 PMF1 SARS1 HSP90AA1 MAP2K1 MCCC2 BCO1 FAS CDK1 MIF GPI JAK3 ACP1 IGFBP6 CENPF NTRK1 GFAP SERPINA3 NISCH CAV1 LYST NEDD4 MAT2A STK26 VSX1 CELSR1 MPO CREB3L2 ATRX ANP32A TTLL11 HSPG2 SCT CKS2 CTRL CCK SMAD3 TGFB2 USP37 REST IL33 STC1 ACYP2 COL11A1 P4HA1 IL4 F9 DSPP IL10 UCP1 SMIM3 GP6 SLMAP FURIN P2RY12 TMEM38B VIP APOA1 VTN PRRG4 ELOB ITGAV IGF2 EPN1 LMNA SOCS2 TGFB1 ABCC4 CPLX2 FBN2 LGMN TNNT2 CCBE1 EZR EPHB4 ABCD1 RET CSPG4 TAGLN PIK3CG IGF1R PLAGL1 BGLAP DMP1 IBSP PDGFB SUCLG2 STAT5A GPX1 PLAT CHKA DLL1 PROCR SLCO2A1 MPL NT5E CXCL12 GSK3B GCH1 LTA SLC31A1 SLC2A1 FGF9 TNC MARCHF10 PARP1 AARS1 FARP1 NOTCH4 COL6A1 IHH ACTA1 TFF1 DKK1 HCFC1 SETD2 TYK2 NPY MITF SH2B3 PRKCA IL3 CYP11B1 EPB41L3 PTH GNLY PITRM1 POLR2A CYP27A1 PDGFD P4HB CALCRL ITGA2 TNFRSF11B BMP2 PSMC6 HSPA5 UBE2R2 FRS2 TGIF1 PTPRJ JAG1 CHAT RECK TH WRN ADAM10 IRAK1 SMAD2 PML ACVR1B MEF2D GIPC2 ABCC2 MYH9 ABCB1 ID1 CTSA ATP7B TNF AGTR2 SCUBE1 SELP INSR PF4 GJC2 F5 THBS1 SMAD4 CADM1 ANPEP PEPD IL13RA2 CSTA FKBP14 PHOSPHO1 MEGF11 CCL2 FCGR3A WDR37 PTPN11 CZIB CD209 EIF5B SLC34A3 EIF2AK1 PGR VWF MSTN FGF22 AOC3 PECAM1 XDH ADRB1 STRN3 NUP210 SOST ADAMTS17 CCDC86 MLH1 BMPR1A NADSYN1 MEOX2 SPARC HSPB2 RNPEP AKAP12 SLC18A2 ABCA7 CD8A FGF18 ZFX PKM COMT TUBB1 ZNF618 ADRA2C MAP4K2 EGR1 HSD17B6 MTR ANGPT2 OSGIN1 PDK4 BIN1 HAVCR2 TSEN54 ADAMTS2 HADHB CCL5 WNT3 PDPN ENTPD1 MDH2 SNAP29 BIRC5 ZNF197 ELN OR2AG1 STMN2 GATA3 EPX CDYL2 DKK4 COL5A1 CDKN2C STAT6 NAB2 PTTG1 FOXC1 SDHB TRIM47 NOS3 ACO1 GALE ANXA7 HTT PDGFRB TLR4 ALOX12B BAX NME1 CHI3L1 TOP2A TFRC OSTM1 FCGR2A SRC REN BCHE IFITM5 HAMP POMC ECE1 PTPN6 ADAMTSL5 SELE CD7 BHLHE41 PIK3R1 UCMA AKT1 PMM2 VIPR1 SRPX MMP9 ARHGAP36 MAML1 SEC24B ZNF79 RAB2A CNP KRI1 IL21R MBTPS2 P3H1 BDNF ITPK1 C1R CSF3R ZCCHC14 GSTM1 PCNA TBCD XYLT2 POSTN FAAH TGFA SULT1A3 GAS6 HEYL FKBP2 FLT3 RYR1 COL9A3 BCL2 KRAS GPT2 CASP9 ARVCF TARDBP TSPO WNK2 METTL3 IL18BP CLTCL1 SMARCE1 COX14 TRIM65 EMC8 FGF20 ULK4 INSM1 IFITM10 NR5A1 MTM1 PRRG1 PLA2G7 LSM11 B2M APLP2 GGT1 RGS12 FAM20B SEC24D CBS PROS1 MAPKAPK2 TRIP11 TMEM97 CALB2 IL1RN SUFU STRN4 DSP SEC16A GPX4 TNKS2 COLGALT2 IGFBP3 RNF216 AP1B1 GATAD1 WNT7B LGALS13 SOD2 CBL PRKG1 MMP13 SDHC NIT1 IGF1 CFH HBA1 IGFBP1 EPB41 TRDMT1 INSL6 FANCA F11 POTEI COL4A4 BGN IL6 LTBP2 FGFR1 PRDM16 NGB COL10A1 DNAJC6 KRT18 SERPINE2 SYK POLR1D IL2 CST5 EDNRA FYN NTN1 COLEC11 AP3D1 NCOR2 OR1L1 BCAP31 BAK1 DKK2 GAMT AIF1 NOS1 SEPTIN9 ALB KITLG ADA2 XRCC3 IFT52 CFHR3 TSPAN9 IL18 DIDO1 TREX1 PCSK1N MS4A4E CEP120 FLT4 PACS2 MMP10 MYO5B DLG4 CFHR5 RPL36A-HNRNPH2 APOC3 INHBA APH1A CDKN2A RBPJ EGLN2 TCIRG1 TJP1 ACOT7 NTRK3 TYR EDN3 DLK1 MLLT10 DKC1 SDHD GP5 NFATC1 AP4M1 FUT7 NTRK2 GAPDH AHSG MMP19 CFHR1 GGCX SLC6A7 APP TEK SERPING1 TLL1 LYN COX15 SMAD9 CUL9 THY1 CHST14 COL11A2 CPT2 SMPD3 ADAMTS4 KLF4 PLOD2 CFLAR F2 HPSE2 FOXE3 ADNP CFP PLXNA2 TP53 DDC TMEM39A LDLR STAT1 BRCC3 TEKT1 SLC10A7 RASA1 PTPN13 RPS27A LUM TMEM38A LTBP1 RAF1 CTSK TNFRSF1A SCIN HPDL SLC2A10 TP63 IL15 NFKB1 TBL3 CREBBP EGF RNASEL FKBP11 EGFL6 LEMD3 CCDC85C SERPINF2 SFRP4 GNAS UCN3 PON3 GOT2 PAPPA2 GSTO2 BRCA1 APOH OGDHL ZSWIM2 MARS2 NTM CDKN1A NHLRC2 ZFPM1 IVNS1ABP MAP2K5 ACVR1 ACTL6B COL4A3 SMAD6 RBP4 MAOB BAG3 CUL2 SS18L1 TRPM4 KREMEN2 FGG COL4A2 DOHH PTCH1 DPAGT1 BMP6 F13A1 ESAM EXT2 BRCA2 SSTR2 SEC23B UCHL1 SEC13 NOS2 SOX18 HFE HMOX1 ACSS1 CLCN2 EGLN1 IDE NCF1 VPS13B RAB6C JAM3 ALDH2 MAPK11 TSC1 ESM1 ADH1C CACNA1A TRIM37 PDYN NDRG4 MEF2C NFE2L2 TOLLIP HBB LIMK1 CST3 CRTAP CCM2 IDH2 GPR135 HSPB1 C4A MYLK DOCK1 CDH15 NRIP2 PREX2 CCT2 PXDN COG4 PPIB FN1 CDH4 PLS3 VSNL1 NPPA LRP6 SEC23A SLC6A2 SLC26A2 NCAM1 NES PLD2 ITGB1 THOC5 KLK1 CTSS SESN2 NTF3 BAP1 RABGAP1L VGF THPO PIGG CALCA ITGA5 NF1 MUC1 SLC25A12 SOD1 SIX5 FGF16 KIT MEPE GDF2 KCP STOX1 CLDN1 STAT2 MMP24 FIP1L1 SMAD5 RUNX2 ERBB2 RASIP1 NDST1 BMP1 HRAS CD86 FGF5 COL6A2 FBN1 PAH MLN CAMTA1 TBX4 FGF17 DNMBP BMP7 IPO8 PPP1R12B S1PR3 P3H3 GATA2 DUSP19 MAPK10 REXO4 C3 APCS ADAM12 SIKE1 SIGLEC7 RALA SUN1 PSENEN RAP1A SORL1 FBLN5 SERPINF1 WNT10A SDK1 TGFB3 FGF10 WNT7A CDK2 PON1 PCYOX1L CCL3 DYM CAT ANKLE2 SOCS1 SOX9 SCN1A CHEK1 COL9A2 PDPK1 POLG ENPP1 UTS2R ADCYAP1 IL17RD HMGA2 MMP3 RIGI APC IL7 MB SHC1 TERT IL11 SMARCA4 PLOD1 SORT1 MAP3K3 DCAF13 APEX1 MMP2 HP GDF15 ACSL4 CD4 DLST RETN PKD1 LOX ERBB3 TRPC1 NRBF2 PLCL1 JUN PTPN3 CASP8 SLC7A8 CXCL8 IFNB1 CXCR4 FLT1 FOXF1 TIMP2 SMARCB1 TGFBR2 MDH1 PTHLH ATP7A FH DGKE COL9A1 SYT4 HIF1A MEFV BMP10 EZH2 IL5RA SNX22 FABP1 FGF7 PITX2 OPTN PBRM1 IFNG HEY2 INTS5 SENP8 P2RX4 MAPT WNT5A CD40LG TF TMEM127 DYNC2H1 MET ACE KDM4C CYBRD1 SLC20A2 ADD1 ETV2 GCGR MAP4K4 ANO5 TRAF7 SLC7A5 XIAP RBX1 NINJ2 FCGR2B PENK EGFR GPT HMGB1 OGA CD274 ACHE AP4B1 ZC3H3 KNG1 CTSD ENO2 INS ITLN1 MBTPS1 PALLD SP1 ARHGEF1 PNMT TFAP2A COL3A1 ACVRL1 NDRG2 AGER ALG14 REXO2 PAPPA TATDN1 MCFD2 PKD2 SYP MSN SPTBN4 KAT6B F2R EIF2B2 ABCC6 TNFRSF1B ITM2C TCHP PTPRN2 FOS PIGQ TAT APBB1 ACVR2A PLAUR NOTCH1 IFNAR1 TONSL PANX2 CD68 ACVR2B COL27A1 NACAD DTX1 TNFRSF11A FLNA SLIT2 NOTCH2NLC PMF1-BGLAP PDCD10 ALPI CD36 CHEK2 PSEN2 TIMP1 VIM PRKCSH HES5 AP4S1 ICA1L PPARG S100B AIP CDKN1B ALPG PGF ITGB1BP1 RAC1 CYCS EPO COL6A3 CSF2 IDH3B ACTB HNF4A NVL ZEB1 SSTR5 GOLGA8A HTR4 IL1RAPL2 KANK2 FAM13A FLCN COMP ATF4 AKT3 TIMP4 DCN FAM20C PTEN NPR3 SP7 LGALS3 BORCS6 NPPB IL6ST BNIP3L MMP12 QARS1 ERGIC1 ESR1 RAP2A GSTP1 GYPE SDHAF2 KRT20 FOSL1 ANXA5 PNLDC1 SLC7A11 ZEB2 COL13A1 MAPK7 PROC ABCA1 FLVCR2 DROSHA ADCY10 ADRB3 PRKAR1A FOXM1 SYNGAP1 SMAD1 COG2 XBP1 ADAM17 GAS7
